Gene lists read by software from the paper's tables and supplementary files (Rummagene). Names were converted to human gene symbols, whatever the organism studied; row order is not kept.

Genes (12): ABCC8, EIF2AK3, FOXP3, GCK, HNF1A, HNF1B, HNF4A, INS, KCNJ11, PDX1, PTF1A, WFS1
Column: 2889.nxml--Gene_mutation
Caption: However, recent efforts have now identified at least 17 confirmed type 2 diabetes–susceptibility variants (**Table 2**)  Summary details of the first 17 loci with a proven role in type 2 diabetes susceptibilityPPARGKCNJ11TCF7L2HHEXSLC30A8FTOCDKAL1CDKN2A/BIGF2BP2WFS1TCF2/HNF1BJAZF1CDC123/CAMK1DTSPAN8THADAADAMTS9NOTCH2

Genes (14): ADAMTS9, CDKAL1, FTO, HHEX, IGF2BP2, JAZF1, KCNJ11, NOTCH2, PPARG, SLC30A8, TCF7L2, THADA, TSPAN8, WFS1
Column: 2889.nxml--Signal

Paper: PMC2570381
